Paper: PMC7504302
Source: Rummagene, which extracts columns of genes from supplementary tables. Genes are given as human symbols even where the study used another organism, and not in the table's order.

Column: ijms-21-06342.nxml--Gene_Symbol
Caption: obtained in this analysis have been previously listed as common essential genes [192], see **Table 3**  Genomic and functional details on the common essential genes in MPM cell linesDDB1EEF2EIF3AHSPE1RANRPS15ARUVBL1SNRPD1UBA1VCP
Genes (10): DDB1, RUVBL1, UBA1, HSPE1, RPS15A, SNRPD1, RAN, EIF3A, VCP, EEF2
